Paper: PMC8974673
Gene lists read by software from the paper's tables and supplementary files (Rummagene). Names were converted to human gene symbols, whatever the organism studied; row order is not kept.

Column: Table_2.XLSX-Feuil1-CUSTOMIZED_GENES_POOL_USED_FOR_AMPLISEQ_LIBRARY_CONSTRUCTION_AND_SEQUENCING
Caption: using a customized panel of 70 equine-specific probes for genes related to asthma remodeling (**Supplementary Material 3**)  Panel of the 70 customized equine-specific probes for genes used for Ampliseq library construction and sequencing  Click here for additional data file
Genes (55): ACSL5 ACSS2 ACTA2 ARPC5 CNN1 COL11A1 COL12A1 COL14A1 COL1A1 COL1A2 COL2A1 COL3A1 CSTF1 CTNNB1 CTR9 CUBN CUL2 DCN DHX15 EIF3D EIF3E EPB41L2 FBLN1 FGA FGF13 FKTN FMOD FN1 HBB HLA-DMA HLA-DQB1 HNRNPA3 HNRNPH2 HPRT1 JAM2 JAM3 LAMC1 LARP4 LYZ MMP13 MMP2 MMP9 MYH11 MYH9 PDK1 PLS3 RPL10 RPL21 RPL5 RPS18 RPS28 RPS6 TAGLN USO1 VIM
